Gene lists read by software from the paper's tables and supplementary files (Rummagene). Names were converted to human gene symbols, whatever the organism studied; row order is not kept.

Genes (5): ATP5PF, F2, F3, F5, F7
Column: oncotarget-08-80841.nxml--Unnamed_0
Caption: The drug release profiles from solid and hollow PLGA microparticles were subsequently investigated (Figure **2**)  Correlation coefficient (r2) and rate constant (K) of DOX and PTX from solid (F1) and hollow microparticles (F2-F7) after fitting to the Higuchi-equationDOXF1F2F3F4F5F6F7

Paper: PMC5655243
